Paper: PMC10754329
Source: Rummagene, which extracts columns of genes from supplementary tables. Genes are given as human symbols even where the study used another organism, and not in the table's order.

Column: ETLS-7-325.nxml--Disorder
Caption: variation in how much the AAO can be attributed to repeat length [12] (See **Table 2**)  Genes implicated as causing an altered disease course in repeat expansion disordersHDMSH3MLH1PMS1, PMS2, LIG1MLH3MSH6MSH2DM1SCA 1PMS2TBP, ATN1 & HTTSCA2SCA3RAGTRIM29FAN1SCA6RRM2BSCA7SCA17Fragile XEXO1MutLα, MutLγ & MutLβPolβCSBFRDAX- linked dystonia Parkinsonism
Genes (17): ATXN3 ATXN7 CACNA1A DMPK EXO1 FAN1 FXN HTT MLH1 MLH3 MSH2 MSH3 MSH6 PMS2 RRM2B TBP TRIM29
